Source: Rummagene, which extracts columns of genes from supplementary tables. Genes are given as human symbols even where the study used another organism, and not in the table's order.

Genes (586): ABCC11, ABCC3, ABCG2, ABLIM2, ACE, ACKR2, ACOD1, ACSM3, ACY3, ADAMTS10, ADCY1, ADGRD1, ADGRG3, ADRB2, AFF3, AGR2, AIM2, AKAP7, ALDH1A1, ALOX15B, ALS2CL, AMIGO2, AMOT, ANKRD22, ANLN, ANPEP, APOBEC3D, APOBEC3F, APOBEC3G, APOL1, APOL2, APOL3, APOL4, APOL6, ARHGAP20, ARMH1, ASCL2, ASPHD2, ASPNAT, ASRGL1, ATF3, ATP13A2, ATP6V0D2, ATP8A2, AUTS2, AZIN2, B2M, B4GALT5, BATF2, BATF3, BCL2A1, BEX3, BIN1, BMP2, BTLA, BTN3A1, BTN3A2, BTN3A3, C10orf90, C16orf89, C2, C21orf91, C4A, C4B, CA8, CACNA1D, CALHM6, CAMK2B, CASP10, CASP7, CASZ1, CBLN3, CC2D2A, CCDC152, CCDC170, CCDC187, CCL13, CCL2, CCL25, CCL7, CCL8, CCRL2, CD163, CD163L1, CD226, CD274, CD28, CD300E, CD38, CD40, CD5L, CD69, CD7, CD72, CD80, CD93, CDC45, CDCA7, CDH20, CDKN1C, CEACAM1, CEBPE, CFB, CFH, CH25H, CHAC1, CHST13, CIITA, CIMAP1B, CISH, CLEC19A, CLEC2B, CLEC4E, CLEC6A, CLIC3, CMBL, CMKLR2, CMPK2, CNRIP1, COL23A1, COL24A1, COLEC12, COLGALT2, COLQ, COXFA4L3, CPT1A, CR1, CR1L, CRHBP, CRISPLD2, CRYBB1, CTLA4, CTSV, CX3CR1, CXCL10, CXCL11, CXCL9, CXCR3, CXCR5, CYSLTR2, CYTL1, DDX60, DEGS2, DEPTOR, DGKG, DGKI, DLGAP3, DLL4, DOK5, DPEP2, DSCC1, DTX3L, DYSF, E2F2, E2F8, EBF4, ECM2, EEPD1, EFNA1, ELAPOR2, ENDOD1, ENHO, EPAS1, EPHB6, EPSTI1, ERAP2, ERC2, ESPL1, ETV7, EXOC3L1, EXOC3L4, EXPH5, EXTL1, FAM107B, FAM111B, FAM177B, FAM241A, FAXDC2, FBXL7, FBXO16, FBXO6, FCER1A, FCN1, FCRL1, FCRL6, FGL1, FHAD1, FLT1, FLT3LG, FRMD3, FSCN1, FST, FZD3, GABRA3, GABRE, GADD45B, GALNT18, GASK1A, GASK1B, GBP1, GBP2, GBP3, GBP4, GBP5, GCH1, GCOM1, GDPD5, GIMAP5, GIMAP7, GINS2, GK, GLB1L2, GLDN, GNAO1, GNG7, GPC6, GPR27, GPR31, GPR50, GRAMD4, GRIN3A, GSAP, GSDMA, GUCY1A1, GUCY1B1, H2AC18, H2AC19, HAPLN3, HCAR2, HCAR3, HEG1, HELZ2, HES1, HESX1, HGF, HIVEP2, HJURP, HLA-A, HLA-B, HLA-C, HLA-DOA, HLA-DOB, HLA-DPB1, HLA-DQA1, HLA-DQA2, HLA-DQB1, HLA-E, HLA-F, HRH1, HS3ST4, HSD3B7, HSH2D, HTRA1, HTRA4, ICA1, IDO1, IDO2, IFI27, IFI35, IFI44L, IFI6, IFIH1, IFIT1, IFIT2, IFIT3, IFIT5, IFITM1, IFITM3, IGFL3, IGSF21, IL12B, IL12RB1, IL15, IL15RA, IL1RN, IL27, IL31RA, IL32, IL3RA, IL4I1, IL6, IL7R, INKA1, IQGAP3, IQSEC3, IRAG1, IRF1, IRF7, ISG15, ISG20, ITGA9, ITK, ITM2C, JAK2, JAK3, JAM2, KCNAB1, KCNJ10, KCNK17, KCNK5, KCNMA1, KIAA0040, KIF20A, KIF26B, KLHL13, KLRC4-KLRK1, KLRK1, KREMEN1, LAG3, LAMP3, LAP3, LGALS3BP, LGI2, LHFPL1, LIFR, LILRA6, LILRB3, LILRB5, LIMK2, LMNB1, LMTK1, LPL, LRP3, LRP4, LRRCC1, LRRK2, LTA, LTB, LTC4S, LY6E, LYPD5, LYSMD2, LYVE1, MAP2K6, MAP3K7CL, MAPK13, MARCKSL1, MARVELD2, MARVELD3, MCEMP1, MCF2L, MCOLN2, MCTP2, MEFV, MELTF, MGAM2, MLC1, MMP9, MMRN1, MMRN2, MND1, MPV17L, MRC1, MRO, MT2A, MTSS1, MTTP, MTUS1, MUC1, MX1, MYBL2, MYO5C, MYO7A, MYO7B, MYOF, MYZAP, N4BP2L1, NEIL3, NES, NEURL1B, NEXMIF, NLRC5, NLRP12, NMI, NOD2, NPAS1, NPTXR, NR1H3, NRP1, NT5DC2, NTN1, NUAK1, NUB1, OAS2, OAS3, OASL, OLFML2B, OLIG1, OLIG2, OPTN, OR2I1, OSBPL6, P2RX1, P2RX7, P2RY14, PALM2AKAP2, PAPSS2, PAQR5, PARP9, PCDH12, PCDH20, PCDHGB7, PCDHGC3, PCOLCE2, PDCD1LG2, PDE1C, PDE7B, PDLIM2, PFKP, PIM1, PKD1L3, PLAAT3, PLAAT4, PLB1, PLCXD2, PLEK, PLEKHG5, PLXDC1, PLXNA2, PRRG4, PSMB8, PSMB9, PSME1, PSME2, PSTPIP1, PSTPIP2, PTCHD4, PTP4A3, PXN, PYHIN1, PYROXD2, PZP, RAB37, RAB6B, RASGEF1C, RASGRF1, RASGRP4, RBP1, RBP7, REEP1, RHEBL1, RIGI, RIN2, RIPOR2, RMI2, ROR1, RRM2, RSAD2, RTN4RL1, RTP4, RUFY4, RUNX2, RXFP1, RYR1, S100A9, SAMD4A, SAMD9L, SCAMP5, SCARF1, SCG3, SCIN, SCN4B, SCN9A, SDC3, SECTM1, SELENOP, SELL, SEMA4A, SEMA6B, SEPTIN4, SERPING1, SH3BP5, SH3PXD2A, SIDT1, SIGLEC8, SIK1, SLAMF7, SLC11A1, SLC12A3, SLC12A8, SLC16A10, SLC22A23, SLC2A5, SLC30A10, SLC31A2, SLC37A1, SLC45A3, SLC6A12, SLC7A2, SLC7A8, SLIT2, SMCO4, SMIM10L2A, SMO, SMPD3, SNX10, SNX20, SOBP, SOCS1, SOCS3, SOD2, SP110, SPATA18, SPC24, SPC25, SPNS3, SPON1, SQOR, SSBP2, SSPN, SSTR2, STAMBPL1, STAP1, STAT1, STAT2, STEAP4, STN1, SUCNR1, SULT1B1, SYNDIG1, SYNPO, SYTL1, TACC2, TAL1, TAP1, TAP2, TESC, TGM2, THBD, TICAM2, TIFA, TJP3, TLR5, TMC7, TMEM121B, TMEM176A, TMEM176B, TMEM266, TMEM37, TMEM71, TMSB10, TNF, TNFAIP2, TNFRSF11A, TNFRSF21, TNFRSF25, TNFRSF8, TNFSF10, TNFSF13B, TOP2A, TRABD2A, TRAFD1, TRANK1, TRDN, TREM2, TREML1, TRIM58, TRIM69, TSPAN15, TTC28, TXN, TYMP, TYMS, UBD, UBE2L6, UGT3A1, UNC5C, VAMP5, VCAM1, VNN1, VWCE, WARS1, WIPF3, WLS, WNT5B, XAF1, XRN1, XYLT1, ZBP1, ZC3H11B, ZC3H12A, ZNF366, ZNF395, ZNF608, ZNF704, ZNRF1
Column: 12974_2026_3967_MOESM1_ESM.xlsx-T_2_DEGs_iMGLs_IFNg-Unnamed_1

Genes (137): ABCG2, ACOD1, ADA, ADAM19, ADAMTS14, ADORA2A, AFF3, AGR2, AGRN, AQP9, CAMK2B, CARMIL3, CCDC152, CCL13, CCL2, CCL20, CCL3L1, CCL4L2, CCL5, CCL7, CCL8, CCM2L, CCR3, CCR7, CD22, CD274, CEACAM3, CGN, CH25H, CLEC4E, CLSTN2, CMPK2, COLEC12, COXFA4L3, CPXM1, CXCL14, CXCL8, DDX60, DNAAF1, EBI3, EPSTI1, ETV3L, FAM149A, FAM177B, FFAR3, FLT1, FRK, GJB2, GMPR, GNG7, GPR31, GPR42, H2AC19, HAMP, HCAR2, HCAR3, HELZ2, HERC5, HERC6, HESX1, HLA-DQA2, HLA-F, HSH2D, IDO2, IFI27, IFI44, IFI44L, IFI6, IFIT1, IFIT2, IFIT3, IFITM1, IFITM3, IL12B, IL1B, IL1RN, IRF7, ISG15, ISG20, ITGA1, JAK3, KCNJ10, KLHL13, KLRC4-KLRK1, KLRK1, LAMP3, LTA, LTC4S, LY6E, LYVE1, MARCO, MMP12, MMP13, MMP9, MT1F, MT1H, MX1, MX2, MYH11, NKG7, NPTX2, NR1H3, OAS2, OAS3, OASL, OLIG2, PDGFRL, PIEZO2, PIM1, PLTP, PTGIR, QPCT, RASGRP1, RIGI, RIPOR2, RSAD2, SAMD9L, SLC12A8, SOCS3, SOD2, SPNS3, SPTA1, SSTR2, STAP1, STEAP4, SYT15, TMEM171, TNFAIP6, TNFRSF9, TNIP3, TRAF1, TRPC5OS, UGT3A1, USP18, VNN2, XAF1, ZNF704
Column: 12974_2026_3967_MOESM1_ESM.xlsx-T_3_DEGs_iMGLs_LPS-Unnamed_1

Genes (36): ABCC11, ADAM19, ANKRD55, BTLA, CCR7, CD207, CDH20, CLIC3, CLNK, COMT, CSRP1, EXPH5, FBXO2, FCRL1, FCRL4, FUT7, GNAO1, HLA-DQB2, HSH2D, LBH, MARCO, MMP13, NAP1L3, NEK9, NOTCH4, PDLIM1, SCN4B, SCN9A, SLC12A8, SMIM11, TACSTD2, TJP3, TNFRSF18, TXNRD2, WNT10B, ZNF736
Column: 12974_2026_3967_MOESM1_ESM.xlsx-T_5_DE_iMGL_hetvsWT_untreat-Unnamed_1

Genes (44): ADAM19, ALKAL1, ANKRD55, BIK, C10orf90, CCDC152, CD1E, CD207, CD28, CDH20, CLIC3, CLNK, COMT, CREB3L1, CSRP1, CXCR3, FBXO2, FCER1A, FCRL4, FUT7, GNAO1, HIP1, KCNA5, KIT, LBH, LSR, MARCO, MCEMP1, NAP1L3, NEK9, OLIG1, P2RY10, PPM1J, PPP1R14C, QNG1, RGPD3, SCN4B, SLC12A8, TACSTD2, TRDN, TXNRD2, WIPF3, ZNF736, ZNF880
Column: 12974_2026_3967_MOESM1_ESM.xlsx-T_6_DE_iMGLs_hetvsWT_IFNg-Unnamed_1

Genes (53): ADAM19, ALKAL1, ANKRD55, ARMH1, ASIC1, C2orf92, CD1E, CD207, CDH20, CLIC3, CLNK, CLSTN2, COMT, CR1L, CSRP1, ENPP4, EXPH5, FBXO2, FCER1A, FCRL1, FCRL4, FUT7, GNAO1, GPRC5C, HLA-DQB2, HPGD, IFI27, ITGA2B, KIF21A, KIT, LBH, MARCO, MPP3, MPZL2, MT1G, MT1H, NEK9, P2RY10, SCN4B, SCN9A, SGIP1, SH3BP4, SLC12A8, SLC38A1, SLC4A3, SLCO4C1, TACSTD2, TNFRSF18, TXNRD2, ZNF528, ZNF585B, ZNF736, ZNF880
Column: 12974_2026_3967_MOESM1_ESM.xlsx-T_7_DE_iMGLs_hetvsWT_LPS-Unnamed_1

Genes (127): ACAP1, ACY3, ADAM19, AGR2, AK4, ALDH1A3, ALKAL1, ALPL, AMOTL2, ANGPTL4, ANKRD55, AQP9, ARHGAP29, BICC1, BIK, BMP8B, BTLA, CA8, CAV1, CAV2, CCN1, CCR2, CCR7, CD1E, CD2, CD207, CD28, CDC42EP1, CDH20, CEACAM6, CIART, CLEC4F, CLIC3, CLNK, COLEC12, COMT, CRIM1, CRIP3, CSRP1, CTNNA3, CYTL1, DKK1, DKK3, DMD, ECE1, EDA2R, EEF1A2, EGFR, EPS8L3, EREG, EXPH5, FAT1, FBLIM1, FBXO2, FCER1A, FCRL1, FCRL4, FUT7, GNAO1, GPA33, GPRC5C, GPX8, HS3ST4, IGFBP7, IGSF21, ITGA2B, JCHAIN, KCNAB1, KCTD15, KDELR3, KIT, LBH, LCN2, LCN9, LGI2, MB, MEDAG, MMP13, MPP3, MPZL2, MSRB3, MUC1, NCKAP1, NEK9, NOTCH4, OPRK1, OSMR, P2RY10, PCDH12, PCDHGB4, PDE7B, PLCB1, POC1B-GALNT4, PPM1J, PPP1R14C, PTGIS, PTPRF, RASGEF1C, RIPOR2, ROR1, RXFP1, SAA2, SCN4B, SCN9A, SFN, SH3BP4, SLC12A8, SLCO4C1, SMPDL3B, STC2, SVEP1, SYNPO, TACSTD2, TGFA, TM4SF1, TMEM47, TNFRSF18, TRDN, TUSC3, TXNRD2, WNT10B, WNT5B, WWC1, WWTR1, ZNF585B, ZNF736, ZNF880
Column: 12974_2026_3967_MOESM1_ESM.xlsx-T_8_DE_iMGL_homvsWT_untreat-Unnamed_1

Genes (86): ACY3, ADAM19, ADAM8, ALKAL1, ANKRD55, ARHGEF16, ASPM, BCO2, BIK, BTLA, C1orf167, CAMK2B, CCDC152, CCR7, CD1E, CD2, CD207, CD28, CDH20, CLEC4F, CLIC3, CLNK, COMT, CREB3L1, CRIP3, CSRP1, CXCR3, CYTL1, DNAJA4, E2F2, EDA2R, EPS8L3, ESPL1, EXTL1, FBXO2, FCER1A, FCRL1, FCRL4, FUT7, GNAO1, GPRC5C, GRIP1, GTSE1, HIP1, KCNA5, KIF15, KIF18B, KIT, LBH, LCN9, LGI2, LSR, MCEMP1, MCM10, MLC1, MND1, MPP3, NAP1L3, NEK9, OLIG1, OPRK1, P2RY10, PCDHGB4, PIF1, PLA2G4B, PPM1J, PPP1R14C, PRR15, PTCHD4, RAD54L, SCN4B, SLC12A8, SMPDL3B, SNAI1, SPC24, TACSTD2, TICRR, TRDN, TROAP, TXNRD2, UBE2C, ZNF280D, ZNF528, ZNF585B, ZNF736, ZNF880
Column: 12974_2026_3967_MOESM1_ESM.xlsx-T_9_DE_iMGLs_homvsWT_IFNg-Unnamed_1

Genes (104): ABLIM1, ACAP1, ACY3, ADAM19, ALKAL1, ANKRD55, ARMH1, ASIC1, BCO2, BIK, BTLA, CA8, CCDC152, CCL4L2, CCL8, CCR2, CD1E, CD2, CD207, CD28, CD300LB, CDC42EP2, CDH20, CEACAM6, CIITA, CLEC4F, CLIC3, CLNK, COMT, CRIP3, CSRP1, CXCL3, CYSLTR2, CYTL1, DNAJA4, EDA2R, EPS8L3, FAM167A, FBXO2, FCER1A, FCRL1, FCRL4, FFAR3, FUT7, GADD45G, GNAO1, GPA33, GPR88, GPRC5C, GUCY1A1, HIP1, HLA-DOB, HPGD, HS3ST4, IRF4, ITGA2B, JCHAIN, KCNA5, KCTD15, KIF21A, KIT, LBH, LCN9, LGI2, LRRC32, MLC1, MPP3, MPZL2, MRO, MSL3B, NEK9, OPRK1, P2RY10, PCBP3, PCDH20, PCDHGB4, PPM1J, PPP1R14C, PRR15, QNG1, RHPN2, RIPOR2, RND3, SCN4B, SCN9A, SH3BP4, SLC12A8, SLC38A1, SLC4A3, SLCO4C1, SMPDL3B, STON2, TACSTD2, TBL1X, TEX30, TJP3, TMEM92, TXNRD2, ZFYVE9, ZNF280D, ZNF528, ZNF585B, ZNF736, ZNF880
Column: 12974_2026_3967_MOESM1_ESM.xlsx-T_10_DE_iMGLs_homvsWT_LPS-Unnamed_1

Genes (406): ABCE1, ABLIM1, ACIN1, ACLY, ACTA2, ACTB, ACTBL2, ACTG1, ACTG2, ACTR2, ACTR3, ADRM1, AFF4, AFG3L2, AGO1, AGO2, AHCYL1, AHDC1, AIFM1, AKAP8, AKT1, ANKS4B, AP2M1, AP3B1, APEX2, ARFGAP1, ARHGEF7, ARK2N, ARPC1B, ARPC2, ARPC4, ARPC5, ATP2A2, ATP5F1A, ATP5MG, ATP5PO, ATRX, AURKB, BAG1, BAG2, BAG3, BAG5, BAX, C1orf87, CALM1, CALM2, CALM3, CAMK1D, CAPZA1, CAPZA2, CAPZB, CASP8, CBLB, CBX3, CCDC43, CCT3, CCT5, CDC37, CDC42, CDC42EP3, CDK2, CDK5, CDKL3, CETN3, CFAP20, CHD1L, CHGB, CKAP5, CLTC, CMAS, CNP, COPG2, COQ8A, CSE1L, CSNK1A1, CSNK1D, CUEDC1, CXCL11, CYFIP1, CYREN, DAPK1, DBF4B, DBN1, DDB1, DDIT4, DDX5, DFFA, DHX16, DIDO1, DIS3, DNAJA1, DNAJB6, DNAJB8, DNM1, DNM1L, DUX3, DVL1, DVL2, DVL3, DYNC1H1, DYRK2, E2F4, ECHS1, EEF1A1, EEF1A2, EEF1G, EEF2, EFHD2, EIF4EBP1, EMD, ENKUR, EPRS1, ESRRG, FADD, FAM184A, FAM47B, FAM90A1, FANCM, FCHSD1, GAK, GNA12, GNA13, GNAI2, GOLGA2, GSK3B, GTF2I, GTSF1, HACD3, HDAC6, HELLS, HERC2, HIF1A, HK1, HMMR, HROB, HSP90AA1, HSP90AB1, HSPA1A, HSPA4, HSPA8, HSPA9, HSPB1, HSPD1, HSPH1, IQGAP1, ITCH, ITGB3BP, JHY, KCTD18, KDM4D, KIF2A, KLC2, KPNB1, LAMP2, LARP4, LARP7, LAS1L, LATS1, LDHA, LDHB, LGALS8, LIMA1, LMNB1, LMNB2, LRP6, LRRC47, LRRK1, LRRK2, MAGED2, MAP1B, MAP2K3, MAP2K4, MAP2K6, MAP2K7, MAPT, MATK, MBP, MDN1, MFN2, MLLT3, MMS19, MOGS, MPC2, MPRIP, MRGBP, MRPL19, MRPL28, MSH2, MSN, MTA1, MTHFD2, MYL12B, MYL6, MYL9, MYO1B, MYO1C, MYO1D, MYO1F, NCBP3, NCLN, NDUFAF7, NEK1, NEURL4, NFATC2, NKRF, NPM1, NSL1, NTPCR, NUCLEOLIN, NUP107, NUP133, NUP160, OPA1, PADI4, PAK6, PCNA, PDCL, PFKP, PHB1, PHF20L1, PIK3R1, PKM, PLEC, PLK1, POLD1, POLDIP3, POLE, POU5F1, PPP1CA, PPP1R12A, PPP1R8, PPP2R1A, PPP2R2A, PRDX3, PRKACA, PRKCZ, PRKDC, PRKN, PRPF6, PSMC6, PSMD11, PSMD2, PSMD6, PSME3IP1, PTCD3, PYGB, RAB10, RAB11A, RAB11B, RAB11FIP2, RAB1A, RAB1B, RAB29, RAB32, RAB38, RAB5A, RAB5B, RAB7A, RAB8A, RAC1, RACK1, RAD51AP1, RAI14, RANBP1, RANBP2, RAPGEF4, RBBP7, RBIS, RBM39, RGS2, RHBDD1, RHOA, RIF1, RIPK1, RIPK2, RIT1, RO60, RPAP3, RPL10A, RPL11, RPL12, RPL13, RPL14, RPL19, RPL21, RPL23, RPL23A, RPL24, RPL3, RPL30, RPL34, RPL36A, RPL9, RPLP0, RPS11, RPS13, RPS14, RPS15, RPS15A, RPS16, RPS18, RPS19, RPS2, RPS20, RPS23, RPS27, RPS3, RPS3A, RPS5, RPS6KB2, RPS7, RPS8, RPSA, RUVBL2, SAMHD1, SCEL, SCFD1, SEC16A, SENP3, SERF1A, SF3B1, SF3B2, SF3B3, SFN, SFXN1, SH3GL1, SH3GL2, SH3GL3, SKA3, SLC25A1, SLC25A11, SLC25A22, SLC25A4, SLC25A5, SLC25A6, SMTNL2, SNAPIN, SNCA, SPATS2, SPTLC1, SQSTM1, SRPK1, SSR4, STAC, STIP1, STK24, STK25, STK3, STK40, STN1, STUB1, SUPT4H1, TAOK3, TAS2R60, TBC1D22B, TCEA2, TCF25, TGIF2LX, TK1, TMOD3, TMPO, TNPO1, TOR1AIP1, TP53, TPM1, TPM2, TPM3, TPR, TRADD, TRAF2, TRAP1, TTC27, TTLL1, TUBA1A, TUBA1C, TUBB, TUBB2A, TUBB3, TUBB4A, TUBB4B, TUBB6, TUBG1, TUFM, TXNDC12, UBXN10, UFD1, UQCRB, USP39, VASH2, VDAC1, VGLL4, VIM, VN1R1, VPS4A, WSB1, XIRP2, YWHAB, YWHAE, YWHAG, YWHAH, YWHAQ, YWHAZ, ZAP70, ZFAND5, ZMYM5, ZRANB2
Column: 12974_2026_3967_MOESM1_ESM.xlsx-T_13_Gene_lists-Unnamed_0

Genes (110): ABCG2, ACY3, ADGRG1, ANXA5, APOC1, APOE, ASAH1, ATP6V1F, CCL3, CCL3L1, CCL4, CCL4L2, CCND1, CD180, CD58, CD83, CD9, CEBPA, CKB, CST3, CSTB, CTSD, CYBB, CYTL1, DAAM1, DBI, DENND2D, DUSP1, EMB, FNBP1L, FSCN1, FTH1, GABARAPL1, GAL3ST4, GYPC, HCST, HLA-DPA1, HLA-DPB1, HLA-DQA2, HLA-DQB1, HLA-DRA, HLA-DRB1, ID2, IGF1, IL3RA, IL4I1, ITGAX, ITPR2, KCNJ5, KCTD12, KIF20B, KLF6, LIMS1, LIPA, LITAF, LYVE1, MAFB, MNDA, MRC1, MS4A7, NAP1L1, NCF1, NPL, NRP2, OLFML3, OLR1, P2RX7, PARP14, PDPN, PHACTR1, PIP5K1B, PLA2G7, PLEK, PMEPA1, POU2F2, PTGER4, RASGEF1B, RGS1, RGS18, RNASE6, RTTN, SAMD4A, SCIN, SCPEP1, SELENBP1, SEMA4D, SERPINB9, SESN3, SGK1, SHTN1, SLC1A3, SLC40A1, SNCA, SOCS6, SPP1, SRGAP1, SSBP2, STAB1, STING1, SUCNR1, TGFBR1, TIAM1, TIGD4, TMIGD2, TNFSF10, TYMP, UGCG, USP53, VSIG4, YWHAH
Column: 12974_2026_3967_MOESM1_ESM.xlsx-T_13_Gene_lists-Unnamed_1

Genes (485): ABCC3, ABHD15, ABI3, ABL1, ACACA, ACTG1, ACTR3B, ADGRG1, ADORA3, ADRB2, ADSS1, ALOX5AP, ANKH, ANXA2, ANXA5, APBB2, APLP2, APOE, ARHGAP22, ARHGAP24, ARHGAP26, ARHGAP4, ARHGAP5, ARID3B, ASB2, ASPNAT, ATF3, ATP6V0D2, ATP8A2, AXL, B2M, BAIAP2L2, BANK1, BASP1, BEX3, BHLHE40, BIN1, BIN2, C3AR1, CADM1, CALM2, CAPG, CASS4, CCDC88B, CCL4, CCR5, CD164, CD274, CD34, CD48, CD63, CD72, CD74, CD83, CD9, CDH23, CEBPD, CH25H, CHST7, CHST8, CHSY1, CKB, CLCF1, CMKLR1, CMTM6, CMTM7, COPS9, COX6A2, CPQ, CREG1, CRLF2, CRYBA4, CRYBB1, CSAD, CSF1, CSF1R, CSF2RA, CST3, CSTB, CTSA, CTSB, CTSS, CTSZ, CTTNBP2NL, CX3CR1, CXCL16, CXXC5, CYSLTR1, CYTH4, DAPP1, DGKZ, DKK2, DNAJB14, DNAJC7, DOK3, DPP7, DUOXA1, ECSCR, EFR3B, EGLN3, EGR1, EGR2, ELK1, ENG, ENO1, EPHA2, EPHX1, ETV5, EXOSC2, F11R, FABP5, FAM110A, FAM20C, FAU, FBRSL1, FGD2, FGR, FLT1, FRMD4A, FSCN1, GARNL3, GAS2L3, GCNT2, GIMAP1, GIMAP6, GLUL, GNA15, GOLM1, GOT1, GP9, GPD1, GPI, GPNMB, GPR34, GPR65, GUSB, H4C5, HACD2, HCK, HEXA, HEXB, HIF1A, HLA-DQB1, HPGDS, HPSE, ICOSLG, IFITM3, IGF1, IL10RA, IL10RB, IL1A, IL21R, IL6R, INF2, INPP4B, IRAG2, ITGA6, ITGA9, ITGAX, ITPR3, IVNS1ABP, JUN, KCND1, KCNIP3, KCNJ2, KCNK12, KCNK6, KCNMA1, KCTD12, KHDRBS3, KIAA1217, KIF1A, KLK8, LAG3, LAIR1, LDHA, LDLR, LDLRAD3, LGALS3, LGALS3BP, LGI2, LGMN, LIMD2, LOX, LPCAT2, LPL, LRBA, LRPAP1, LRRC25, LRRC3, LSM4, LST1, LTB, LTC4S, LY86, LY9, LYL1, LYZL4, MAF, MAFB, MAFF, MAGED1, MAMDC2, MAN2B1, MARCKS, MATN4, MBP, MCOLN2, MDFIC, MEF2A, MERTK, METRN, MFNG, MGAT1, MGAT4A, MGST3, MIF, MILR1, MORC3, MPP4, MRC1, MRGPRE, MRPL30, MRPL54, MS4A7, MSR1, MTSS1, MTUS1, MYO1B, MYO1E, MYO1G, MYO5A, NACA, NAGLU, NBL1, NCAPH, NCEH1, NCOA3, NDUFA1, NDUFA6, NDUFS6, NEIL2, NEXN, NFKB1, NMB, NPC2, NPM1, NR3C1, NRIP1, NRM, NRP1, NUAK1, OLFML3, OPHN1, P2RX1, P2RX4, P2RY12, P2RY13, P3H3, PABPC1, PAOX, PDCD1, PDE2A, PDE3B, PDGFC, PDGFRL, PDLIM4, PEA15, PERP, PFDN5, PGAM1, PGK1, PHYHD1, PIGY, PIN4, PKM, PLA2G15, PLAU, PLAUR, PLBD2, PLD3, PLD4, PLEK, PLEKHH2, PLEKHM2, PLIN2, PLXDC2, PLXNB2, PMEPA1, PMVK, PPT1, PRDX1, PRDX4, PRKCA, PRMT2IP, PROCR, PRR15, PRR5L, PRSS48, PSAT1, PSMG4, PTAFR, PTCHD1, PTGER4, PTGS1, PXDN, RAB34, RAB3IL1, RAB7B, RAMP1, RAP1GDS1, RAP2B, RAPGEF5, RASSF3, RELL1, RFTN1, RGMB, RGS16, RGS2, RHOB, ROMO1, ROPN1L, RPL10A, RPL11, RPL12, RPL13, RPL13A, RPL18A, RPL19, RPL22, RPL22L1, RPL23, RPL27A, RPL3, RPL32, RPL37, RPL37A, RPL38, RPL39, RPL4, RPL41, RPL6, RPL8, RPLP1, RPLP2, RPS11, RPS14, RPS15, RPS15A, RPS16, RPS18, RPS2, RPS20, RPS21, RPS27A, RPS28, RPS3, RPS3A, RPS4X, RPS5, RPS6KA1, RPS8, RPS9, RPSA, RTCB, RUNX3, S100A1, S100A10, SALL1, SAMD4A, SC5D, SCAMP5, SCARB1, SCPEP1, SDC3, SDF2L1, SDF4, SDK2, SELPLG, SEMA6D, SERINC3, SERPINE2, SERPINF1, SGSH, SH3PXD2B, SHISA5, SIGLEC1, SIPA1, SIRT2, SIVA1, SLAMF9, SLC10A1, SLC11A1, SLC13A3, SLC14A2, SLC16A3, SLC25A44, SLC25A47, SLC26A11, SLC2A1, SLC2A5, SLC2A6, SLC40A1, SLC46A1, SLC5A10, SLC7A8, SLCO2B1, SLCO4A1, SMPDL3A, SNTA1, SOAT1, SORBS3, SPARC, SPEG, SPP1, SQLE, SSR4, ST14, ST3GAL6, ST8SIA6, STAB1, STING1, STX3, SULF2, SYNGR1, TAF10, TCAP, TCEAL9, TECPR1, TGFB1, TGFBR1, TGFBR2, TGM2, TIMP2, TJP1, TLE3, TLR2, TLR5, TMED3, TMEM106A, TMEM119, TMEM120B, TMEM163, TMEM176A, TMEM178A, TMEM205, TMEM44, TMEM63A, TMEM9, TNFSF8, TNNI2, TOMM6, TOX2, TP73, TPD52, TPI1, TPPP, TPT1, TREM2, TRPM1, TSPAN18, TSPO, TTYH2, TUBA1B, TXNIP, TYROBP, UAP1L1, UBXN11, UPK1A, UPK1B, UQCR11, USE1, USP12, USP2, USP30, VAT1, VAV1, VIPR1, VKORC1, VPS13C, VSIR, YDJC, ZFP36L2, ZNF618, ZYX
Column: 12974_2026_3967_MOESM1_ESM.xlsx-T_13_Gene_lists-Unnamed_2

Genes (47): AR, ATF2, ATF4, CEBPB, E2F1, E2F2, E2F3, E2F4, EGR1, ELK1, EPAS1, ESR1, FOS, FOXL2, FOXM1, FOXO3, FOXP1, GATA3, HIF1A, HNF4A, IRF9, JUN, MYC, MYCN, NFE2L2, NFKB1, PPARG, RARA, REL, RELA, RFX5, RXRA, SMAD3, SMAD4, SP1, SP3, SPI1, SRF, STAT1, STAT2, STAT3, TFAP2A, TFDP1, TP53, VDR, WT1, ZNF263
Column: 12974_2026_3967_MOESM1_ESM.xlsx-T_15_iMGLs_TF-Unnamed_0

Paper: PMC13733072 (part 1 of 2)
